Paper: PMC6108833
Source: Rummagene, which extracts columns of genes from supplementary tables. Genes are given as human symbols even where the study used another organism, and not in the table's order.

Column: mmc2.xlsx-UniprotMatch_csv-Supplementary_Table_2_Related_to_Figure_1
Caption: See also Figure S1 and **Tables S2**  Table S2. Related to Figure 1All UniProt IDs for plasma proteins included in ProSeek analyses
Genes (144): PON3, CPA1, ADA, PRELP, CCL24, SOD2, IL16, TGM2, CCL23, ITGB2, CCL4, CHIT1, COL1A1, MPO, KLK6, CD84, CA5A, RETN, CCL11, NRTN, TIMP4, TNFRSF11A, TNFRSF10C, XCL1, TNFSF13B, TFF3, AMBP, FABP4, PRSS27, LTBR, IKBKG, TGFA, CTSL, CCL25, CCL19, SELE, CTSD, PCSK9, CCL20, MARCO, CEACAM8, ALCAM, CXCL1, PRTN3, CD40, PI3, REN, MERTK, DNER, TNFSF14, SELP, BDNF, TNFSF10, CD244, LEP, IL27, CCL3, SPON2, CDH5, TEK, CD6, CD93, CXCL11, SPON1, PGLYRP1, CDCP1, TFPI, TNFRSF10A, CCL28, ITGB1BP2, CCL17, SIRT2, TF, CX3CL1, THPO, AGRP, EGFR, GLO1, CXCL10, TNFRSF14, TNFRSF9, TNFRSF13B, TNF, CCL15, GRN, TNFSF12, DCN, THBS2, SORT1, SRC, TNFSF11, FABP2, HGF, HSPG2, CST5, CNTN1, LPL, CXCL5, AXIN1, SULT1A1, CPB1, CCL16, TNFRSF11B, MEPE, CTSZ, ADM, SLAMF7, SCGB3A2, LIF, PAPPA, TSLP, CXCL6, IL36R, CD5, SPP1, CXCL16, CD4, PRSS8, CTRC, STK4, CXCL9, KITLG, HAO1, AZU1, DECR1, EPHB4, FAS, AXL, SLAMF1, PTX3, CD163, CSTB, RARRES2, OSM, NPPB, LTA, ARTN, CCL22, MB, VSIG2, IDUA, ACE2, SERPINA12, CHI3L1

Column: mmc3.xlsx-Sheet1-Supplementary_Table_3_Related_to_Figure_1; mmc3.xlsx-Sheet1-Unnamed_12
Caption: See also Figure S1 and Tables S2, **S3**  Table S3. Related to Figure 1Markers included in bhSNE analyses for the respective cell populations analyzed
Genes (12): CD19, PTPRC, CD44, CD24, CD22, ITGB1, CD38, CD9, CD27, ENTPD1, IL3RA, CR2

Column: mmc3.xlsx-Sheet1-Unnamed_1; mmc3.xlsx-Sheet1-Unnamed_7
Caption: See also Figure S1 and Tables S2, **S3**  Table S3. Related to Figure 1Markers included in bhSNE analyses for the respective cell populations analyzed
Genes (11): CD9, KLRB1, CD7, CD38, CD5, CD27, ITGB1, CD44, PTPRC, IL7R, CD4

Column: mmc3.xlsx-Sheet1-Unnamed_2; mmc3.xlsx-Sheet1-Unnamed_8
Caption: See also Figure S1 and Tables S2, **S3**  Table S3. Related to Figure 1Markers included in bhSNE analyses for the respective cell populations analyzed
Genes (11): ITGB1, CD5, CD38, KLRB1, CD7, CD44, IL7R, CD27, CD9, B3GAT1, PTPRC

Column: mmc3.xlsx-Sheet1-Unnamed_3
Caption: See also Figure S1 and Tables S2, **S3**  Table S3. Related to Figure 1Markers included in bhSNE analyses for the respective cell populations analyzed
Genes (8): CD38, PECAM1, IL3RA, PTPRC, ITGB1, ENTPD1, CD44, ANPEP

Column: mmc3.xlsx-Sheet1-Unnamed_4
Caption: See also Figure S1 and Tables S2, **S3**  Table S3. Related to Figure 1Markers included in bhSNE analyses for the respective cell populations analyzed
Genes (10): CD44, IL3RA, ITGB1, CD14, PTPRC, CD38, ANPEP, FCGR1A, PECAM1, ENTPD1

Column: mmc3.xlsx-Sheet1-Unnamed_5
Caption: See also Figure S1 and Tables S2, **S3**  Table S3. Related to Figure 1Markers included in bhSNE analyses for the respective cell populations analyzed
Genes (6): ENTPD1, ITGB1, CD24, ANPEP, CD44, PTPRC

Column: mmc3.xlsx-Sheet1-Unnamed_6
Caption: See also Figure S1 and Tables S2, **S3**  Table S3. Related to Figure 1Markers included in bhSNE analyses for the respective cell populations analyzed
Genes (11): CD244, PTPRC, KLRB1, B3GAT1, ITGB1, CD38, NCAM1, CD27, KLRC2, CD7, CD44

Column: mmc3.xlsx-Sheet1-Unnamed_9
Caption: See also Figure S1 and Tables S2, **S3**  Table S3. Related to Figure 1Markers included in bhSNE analyses for the respective cell populations analyzed
Genes (11): ITGB1, CR2, PTPRC, CD38, IL3RA, ENTPD1, CD24, CD19, CD22, CD44, CD9

Column: mmc3.xlsx-Sheet1-Unnamed_10
Caption: See also Figure S1 and Tables S2, **S3**  Table S3. Related to Figure 1Markers included in bhSNE analyses for the respective cell populations analyzed
Genes (10): PTPRC, CD7, KLRB1, CD38, CD9, ITGB1, CD44, CD4, IL7R, CD5

Column: mmc3.xlsx-Sheet1-Unnamed_11
Caption: See also Figure S1 and Tables S2, **S3**  Table S3. Related to Figure 1Markers included in bhSNE analyses for the respective cell populations analyzed
Genes (10): ITGB1, IL7R, B3GAT1, CD44, PTPRC, CD5, CD7, KLRB1, CD9, CD38
